Source: Rummagene, which extracts columns of genes from supplementary tables. Genes are given as human symbols even where the study used another organism, and not in the table's order.

Genes (10): HRAS, CTNNB1, MDM2, NFE2L2, TP53, AXIN1, BRAF, ARID2, KRAS, NRAS
Column: pone.0114912.s001.xls-Feuil1-Gene_symbol
Caption: homolog (RAS) genes. The DNA primer pairs used in PCR assays are detailed in **S1 Table**  Primers used to detect point mutations in HCC from Peruvian patients. (XLS)  Click here for additional data file

Genes (37): FOXA2, RXRA, TCF4, MYC, SRF, LMF2, BIRC5, THRA, AFP, ZHX2, TEAD4, ZBTB20, HES1, ONECUT1, TP53, TRIM44, JAG1, SOX4, DCHS1, FAT4, CTCF, NF2, HMBS, HIF1A, HNF4A, YAP1, LATS1, LATS2, TP73, FOXA1, NANOG, JUN, WWTR1, FOS, ESR1, MST1, SP1
Column: pone.0114912.s002.xls-Feuil1-Gene
Caption: were applied algorithms. The DNA primer pairs used in qRT-PCR assays are described in **S2 Table**  Assays and primers used for qRT-PCR analyses and viruses detection. (XLS)  Click here for additional data file

Paper: PMC4263719
